Paper: PMC12839642
Gene lists read by software from the paper's tables and supplementary files (Rummagene). Names were converted to human gene symbols, whatever the organism studied; row order is not kept.

Column: cells-15-00211.nxml-Table_1-Primers
Genes (6): TUBB3, DCX, MAP2, ASCL1, GFAP, ACTB
